Source: Rummagene, which extracts columns of genes from supplementary tables. Genes are given as human symbols even where the study used another organism, and not in the table's order.

Genes (16): AQP5, WFDC2, OLFM4, MUC1, SOX9, MUC5AC, CEACAM5, MUC2, MUC6, SOX2, TFF1, TFF2, CDX2, CDX1, TACSTD2, TFF3
Column: j_mr-2026-0022_suppl_001.docx-1-Tissue_biomarker

Paper: PMC13690058
